Paper: PMC8024711
Gene lists read by software from the paper's tables and supplementary files (Rummagene). Names were converted to human gene symbols, whatever the organism studied; row order is not kept.

Column: main.nxml--Gene
Caption: Primer sequences for PCRQSOX1NRF2SOD1SOD2CATGCLCNQO1HO-1SLC7A11
Genes (8): NQO1, SOD2, HMOX1, QSOX1, GCLC, SOD1, CAT, SLC7A11
